Paper: PMC6249067
Source: Rummagene, which extracts columns of genes from supplementary tables. Genes are given as human symbols even where the study used another organism, and not in the table's order.

Column: v1.xml-Table_3-Genes
Genes (6): CD68 IFNGR1 LYZ STAT1 TNFRSF1B TYMP
